Paper: PMC11297013 (part 1 of 3)
Source: Rummagene, which extracts columns of genes from supplementary tables. Genes are given as human symbols even where the study used another organism, and not in the table's order.

Column: 262_2024_3767_MOESM2_ESM.xlsx-Table_S3-degs_fib-Table_S3_Differentially_expressed_genes_of_fibroblasts_cell_subclusters
Genes (1904): CAPN1, CRYL1, SELENOT, IFITM1, TTLL7, C11orf24, CLTC, PPP1CB, TUBA1A, ATP6V0C, MRNIP, OPTN, HSPA5, GAS6, C12orf75, MBNL1, CLU, MXRA8, ASAH1, CYP27A1, TNFAIP3, TOB1, ARHGAP42, MDK, ROCK2, BMP1, CHLSN, ISYNA1, ADAM12, PPL, IDH3G, GSN, TGFB1I1, RTL8A, BAG1, CDC42EP1, CABIN1, PTMA, FABP3, RAB8B, SH3PXD2B, NUTF2, NHSL1, RAB32, KRTCAP2, EMP2, CYGB, RRBP1, TNNT3, CCN5, COX4I2, TSPAN4, STAT2, BST2, NEU1, TMEM176B, HDAC7, HK1, NR4A2, EIF4A3, PTGIR, BCL2L1, WWTR1, BIRC6, MYOF, CDS2, RAI14, APP, IER3, CMTM3, MRC2, CYP4B1, BZW1, ABL2, NR4A3, P4HA1, ELOVL1, NEXN, TGFBR3, NECTIN2, TAF15, IFIT1, PPP1R14A, YPEL2, AP3S1, PNPLA2, GPI, ANP32A, TMEM47, H1-10, LOXL2, ABHD14A, ATF4, CCDC102B, AXL, CDKN1C, NIBAN1, PCSK7, AOPEP, TGFB1, GLUL, RCN3, NRBF2, STARD13, TPM4, PPIA, WDR1, SGCA, NDUFAB1, MYO1C, ARL6IP1, MYL6, ARF4, TOMM5, ANGPTL1, MCAM, A1BG, IFITM3, REXO2, RAMP1, AK1, COL5A1, ZNF503, TWIST1, FAM3C, SEC62, IMPA2, NPM1, ABCC9, DCN, ARID5B, MME, HDAC1, PLK2, SELENOM, ANXA6, MGLL, CELF2, CNN3, YME1L1, PLOD1, PXDN, NOP10, HSPB2, C6orf62, PALM, NTM, ECM1, FBLIM1, ZFHX3, CTSB, UQCRC2, TMEM258, TIMP2, GPSM2, IER5, RRAD, UQCC2, CD34, SH2D1A, AKR1C1, LYPD1, MYL12B, DENND2B, PHLDA3, CUL1, IGFBP5, TUFM, NT5E, LRRC59, NDUFC2, GRSF1, LIMS1, TRIR, CCT3, CCDC80, DCTN2, ETV6, GPX3, CXCL12, RHOQ, PXN, PDLIM3, SBSPON, CKS2, DHRS3, NOP53, PDLIM2, ITM2A, CAMK1D, ADAMTS1, RGS3, PTP4A3, YWHAE, PDGFRA, CYB5R3, PLXDC2, ARF5, NBEAL1, THBS3, UBE2S, CAPRIN1, ATP6V1G1, TSEN34, PLOD2, KIAA1217, EBF1, SLC44A1, ALDH1A1, VCP, SSBP2, FLNC, ADAMTS4, PFDN1, PCSK5, IDH2, IGFBP7, APCDD1, DAD1, FAP, PPP1R18, COPS9, MTHFD2, CPXM2, DNAJB9, OLFML3, HDLBP, HMGN1, MANF, FAM107B, ST6GALNAC6, ARHGEF12, RSU1, CAP2, SLC25A6, AKR1C3, MMP2, COLEC12, USP53, WIPI1, PHLDA2, C1orf122, PSMB10, TMSB4X, EIF4G1, SLMAP, CST3, SOX5, SOCS1, NAV1, S100A10, CHPF, ARL3, JAK1, DNAJB1, XAF1, PTGIS, UNC45A, HSPD1, FEM1C, ESD, LUC7L3, TBX2, YIF1B, SERPING1, PPP2R1A, MYDGF, LYPLA1, ITGA8, ATP2B1, TLE1, RORA, SLC38A2, PSMA2, ACTR2, CD55, ADISSP, PLEKHO1, SMOC2, AUTS2, NUCLEOLIN, AIF1L, YIPF5, COMT, PCF11, DCLK1, SH3BGRL, COL6A3, SAE1, ANXA7, ATP5F1E, SPART, COX16, MSRB3, C1QTNF1, CACNA1C, SLIT3, ECE1, AMD1, OSR1, STX4, NDUFB7, PRELID1, NEK7, IL6ST, SPRYD3, ZNF703, GRINA, FHL5, RBMX, VGLL4, BEX3, MDH1, PKM, TIMP3, NPC2, STOML2, THRA, PSMA6, SLC43A3, CD164, ATP5F1B, VASN, SUDS3, RAB1A, NXF1, CTHRC1, DDX5, ACTG2, PPP2CA, OLFML1, EIF3K, SELENOH, ADD3, CILP, CDA, SMAD3, ECRG4, MAMDC2, EIF3L, CYSTM1, MFGE8, C11orf96, LAMTOR2, GPM6B, EIF4G2, VAT1, PRR16, ATP2A2, TMEM35A, RCN1, RCAN1, CAMTA1, SGCD, CHN1, ZFP36L2, SMIM26, HNRNPU, MYADM, FGF7, RBM3, CKB, FAM133B, PDHB, PPP1R14B, ZFAND5, SRSF7, MESD, NUFIP2, STK3, TNS1, PALM2AKAP2, ARF6, FLNA, HSP90B1, ITIH5, P3H3, COX8A, VASP, EIF3E, CERCAM, POMP, PXDC1, NDUFA7, ANGPT2, ATP5MC3, APOE, CAPZA1, MIF, SVIL, ATRAID, CCNDBP1, CD99, MAP1LC3A, FBLN1, EEF1D, TMEM204, SPCS3, TUBB6, PAPSS2, FLRT2, TEAD1, PLK3, PDIA4, PLCE1, PPFIBP1, RAB2A, CDKN1A, SPATS2L, ASXL1, HSD11B1, TXNIP, SFRP2, ANXA1, MFAP4, CD70, CSTB, EMD, UTRN, NOVA1, FBN1, YBX3, HSP90AA1, UQCRC1, SSR1, PDGFA, SRPRB, TLNRD1, RTN4, SEM1, FHL2, DCXR, PTP4A2, NT5C3B, NGRN, CREM, CTNNA1, ADH5, RNF144A, AIDA, LIMCH1, PCSK6, SOD2, COX6A1, CHCHD3, ARHGAP10, GHITM, PLN, COL3A1, SLC25A4, SARNP, UBE2D2, KCNA5, GPC3, IMMT, ENAH, TMEM70, HLA-E, PPP1R12B, STOM, PPIB, CDC42BPA, APOD, EIF4E2, RBM6, EGFLAM, KCNJ8, TNS3, NTRK2, LSM14A, PLEC, EGR1, SRPX, SMARCC1, S100A4, P4HA2, EEF1G, TMOD3, SFRP4, NFIB, UBXN4, DLC1, ITGB5, FKBP1A, HLA-A, POLR2A, GTF2I, GJC1, FRMD6, OSTC, NCOR2, ALDH3A2, VAPA, SKP1, TOMM6, BBX, PARVA, MCRIP1, TNXB, HEXB, FNDC3A, PCBP2, ETS2, SVBP, MGST3, MLF2, LTBP3, CADM3, ROCK1, ETS1, NEGR1, STX12, RRAS, TBC1D12, DYNLT3, ABRACL, ACTN4, EIF1AY, EFEMP1, MEF2D, RBM4, ISG15, NDUFS3, SZRD1, LRP1, NAMPT, PRRX2, KCNAB1, NOTCH3, ABCA9, ANAPC16, PLIN2, BCL3, HIPK2, GNB2, NENF, BTF3, LRRFIP2, SERF2, PALLD, PIGQ, GJA1, LUC7L2, TNIP1, C1R, MAGED2, LAPTM4A, PAWR, CD59, MRPL32, PSMD2, ANXA11, CARHSP1, NFASC, BLOC1S1, CCDC3, NDUFB4, KIF26B, CCT8, INMT, SORT1, RBMS1, PSMD7, FRZB, RNH1, NUPR1, LRRFIP1, COL4A2, C17orf58, TBC1D1, CEBPD, DKK3, SLC1A5, NDUFV2, ACKR4, LTBR, CCDC124, INSIG1, POLR3G, ID4, SORBS2, AKAP13, FOXS1, PSMB9, DGKH, COX7A2, TPM1, TIMP1, CLEC11A, MYO1B, ODF2L, CCNI, CAVIN1, ZNF90, ERRFI1, LTBP4, TMEM45A, COX6B1, LDOC1, FAU, MDH2, MYH11, JUNB, NME1, TMEM176A, MAT2B, DBNDD2, ATOX1, HAS2, METRNL, ADAM9, PGAM1, MRPL21, LRRC17, PCOLCE2, HMCN2, VMP1, COL1A1, FOXP1, NDRG1, RSL24D1, PSMA5, OAZ1, BCKDK, HSPA1A, IGFBP4, NONO, CTBP2, SPARCL1, CNN1, CD248, SYNM, EIF1, FAM13C, MAP4, CHD9, IL11RA, SEC13, HSD3B7, CALM3, TM2D1, CORO1B, LITAF, RUNX1, SURF4, CSRP1, NDUFS7, NDUFB11, IRF2BPL, TRPC6, HTRA3, VPS13D, WASL, UBTD1, FOSB, PRSS23, TPI1, CLEC14A, C1orf21, PDCD10, JAG1, PDCL3, ANKRD35, GALNT15, FTH1, ADIRF, ADAMTS12, MEA1, AOC3, GPX1, ARHGAP1, CLTB, UBE2H, SGCE, SERTAD1, ARHGAP12, TAX1BP3, AKR1B1, MMP23B, YWHAZ, VIM, STEAP1, CHP1, COL5A3, EIF2AK4, MAP3K7CL, IL15RA, PI16, HSPA4, CCL2, MEF2C, HMGN2, SUSD2, NME2, TIMM17B, TACC1, SEMA3C, ARIH1, CLPP, ARID5A, RILPL2, SRA1, STIP1, MMP21, SMIM3, CRABP2, CAMK2G, FABP5, ATP2B4, ADCY3, EPSTI1, TMEM38B, YBX1, STMP1, SEC61G, VASH2, PRPSAP1, IL1R1, COL6A1, SELENOK, NDN, PLIN3, TMBIM4, CASC3, KLHDC8B, DDIT4, AHCYL1, CAP1, LRP11, TNFRSF12A, RCSD1, HDAC5, GFRA1, CXCL2, SPON1, AURKAIP1, CHST7, STARD7, UBE2D1, PFDN5, ANGPT1, PTGFR, NDUFS4, ITGA1, MKNK2, OAZ2, F2R, ARL2, EIF3F, PELI1, MFAP2, HEG1, RNASE4, RHOB, LEPR, CYB5A, APBB1IP, HEXIM1, HADHB, YWHAH, OSER1, UBC, BOC, FKBP10, KDELR1, SEC61B, NDUFS8, LIMS2, PFN1, TMED9, NOP56, MTUS1, CAPZA2, SNX6, CEBPB, FN1, CLEC3B, HM13, DNAJC15, CREB3L1, COX6C, ATP5MC1, MAFB, PLXDC1, SNX7, KDELR2, HAGH, RBBP6, UQCR11, EMILIN1, ZBTB38, DNTTIP2, PDE3A, SEPTIN2, COL12A1, CRISPLD2, GAPDH, GNPNAT1, XRCC5, RAP1B, PLAAT4, SELENOP, FABP4, ISLR, MSN, CALU, FYTTD1, HERPUD1, WIPF1, TMED3, UBB, PEF1, RARRES2, PNRC2, COL1A2, NDRG2, GUK1, HNRNPL, TUBA1B, EDNRA, COX14, MAGED1, WNT5A, CDK2AP2, CIAO2B, MAPRE2, NSMCE1, LGALS3, PPM1G, COTL1, GABARAPL2, LMNA, CREG1, CD63, NDUFA8, EHD2, SYTL2, BBLN, ESAM, ACAP2, C12orf57, FYN, SAP18, LAP3, RGS5, LPP, ARPC1B, SERTAD3, ATP5F1A, SDC2, RAB13, SEPTIN7, PTHLH, CDC42EP2, CALM2, TRA2B, ATP5MG, ATP5MJ, CCN1, ARPC1A, COXFA4L2, SGIP1, PTMS, ARHGDIB, ST13, ATP1B2, SYNCRIP, H2AZ2, CKLF, N4BP2L2, GAMT, ABCA8, ADAP2, LAMB1, SERPINE1, PDGFD, GNG5, ZFAND3, ADAMTSL3, SULF2, ATP5PF, HMGB2, S1PR3, NICOL1, ANXA5, FXYD1, ID1, FSTL1, LOXL1, TMEM35B, ENTPD1, LMAN1, COL14A1, UBE2N, CALR, FMOD, POSTN, ORAI3, SYPL1, IFRD1, ITGA7, PTPN1, ARHGDIA, HNRNPA1, BCAT1, ABLIM1, CMTM6, PSMD6, MARCKS, MEDAG, KLHL23, EID1, CYP1B1, DPT, GBP1, FAM43A, TM9SF2, RASGRP2, IGFBP2, JUN, GNAI1, MLEC, PLPP3, FKBP11, RASSF1, NOTCH2, FRY, MEOX2, TUBB4B, GEM, TAP1, LAMP1, COL16A1, EBPL, ATP5MC2, CCNL1, ATP6V0E1, FILIP1L, HNRNPH1, TKT, CANX, CAV2, BDH2, MAML2, SAFB2, TLN1, HIKESHI, C5orf24, CIRBP, CCAR1, WFDC1, FAM162B, FDFT1, WNT10B, FARP1, NDUFA6, SOD3, CAPN2, ADGRD1, SSR3, ATP5PO, PGF, KDM5B, NDUFAF4, ZYX, TWF1, RGMA, PDGFRL, PTK2, POLR1H, ANKRD10, CD24, SMYD3, ATP6V0B, BICC1, EIF4G3, HES1, BAX, FBLN2, MRPS24, SELENOF, RAB23, RHOA, COPB2, PPP1R12C, MICOS13, BAG3, ARL4D, HSP90AB1, SSRP1, IER2, ANO1, SMIM14, MTRFR, ANO6, ALDH1A3, CD82, ANKRD28, TMEM165, SERPINF1, NET1, DOCK4, CSRP2, OGN, CD151, CXCL1, CTSF, ZNF385A, H2AX, AHNAK2, PMP22, GLA, SRSF2, ID3, HSPB8, AHNAK, MMP24OS, B3GNT2, EZR, ITGA11, DYNLT1, EFHD1, CPQ, HNRNPDL, SPEG, FUS, LRPAP1, CAMK1, OGDH, STMN3, SLC40A1, CLMN, PRNP, CDC42, CHD3, TNFSF10, ATXN1, ANXA2, CSDE1, WTIP, PTK7, SCARA5, PPP1R12A, MEST, PPDPF, GPNMB, DDX39B, NINJ2, SEPTIN11, TMEM109, PRKAR1A, NRDC, RERGL, EPB41L3, RASD1, PDLIM1, HMG20B, HSPA1B, SORBS3, RNF5, TNFSF9, FAM114A1, RBIS, ADAMTSL4, ELOC, EPAS1, MYLK, MAT2A, CLIC4, PLS3, RBX1, INTS6, ZC3HAV1, TCEA3, IFT25, TNFRSF21, CD58, PTGES, CCT2, OLFML2A, ODC1, RBBP7, ATP1B3, C1QTNF3, ATP5MF, SORBS1, DUSP1, DCTN1, P3H1, VSIR, SLC2A3, BRK1, TGFBI, COL4A1, PRDX4, KCNE4, EGFR, SSR4, HLA-F, GDF11, STARD3NL, NOX4, NDUFA13, PEAK1, CRTAP, LAMA4, TMEM51, SMIM12, CXCL14, MT1A, LRRC32, ITM2C, BACC1, RAD23A, SH3KBP1, MFAP5, GOLGA2, ERLEC1, CITED2, PLPP1, FAAP20, DAAM2, ACTA2, SLC25A3, ARHGAP29, CAPNS1, ABCA6, RRAS2, TAGLN2, MYC, FBLN5, HLA-B, VDAC1, MRGPRF, MINDY2, MCUB, CSF1, PKIG, FRMD4A, CFL2, SSC5D, SMARCB1, SFPQ, HMGN3, COPB1, ASPN, SYNPO2, COX17, ATP5IF1, NAPA, S100A13, THY1, OMD, CHURC1, SEPTIN9, ELN, GNG11, SELENOW, KLF4, P3H4, FBL, ADAMTS2, DEFB1, OLFML2B, SH3D19, VGLL3, DMD, PPP1R15A, ITGAV, MTCH1, ELOB, SBDS, PSMB6, HES4, ATP5MK, SHC1, PTGS2, PDE1A, CREB5, LGALS1, DDX3X, NMD3, TOMM20, AHR, PTPRA, PDXDC1, PCOLCE, RACK1, SPRY1, THBS2, UBE2E2, AP3B1, SLC39A13, NFKBIZ, EMILIN2, ATP5PD, TGFBR2, CRTC3, NT5DC2, MIEN1, NFKBIA, CCNH, CAPZB, ABTB1, ZFP36, F10, SAR1A, COL8A1, NEURL1B, HSPH1, VEGFD, CORO1C, IGF2, RAB1B, MOB2, PGAM2, DIAPH1, IFI6, POLR1F, SETD7, IFI27, PPP1CA, C3, LGI4, TLE5, KLF10, CALD1, CDH6, SDF2L1, AKAP1, CYB5D2, TMEM59, NDUFB10, IRAG1, PLTP, STXBP6, EML4, TMT1A, SRSF3, NOL3, CKAP4, FNDC1, PDLIM7, HADH, COMMD6, AZIN1, SNAPC2, PAK2, ERGIC1, RAB31, FIBIN, APH1A, IFNGR2, FERMT2, ASAP1, GMFG, LDAF1, CHMP4A, ACADVL, PTPRG, FBXO32, INF2, FKBP9, OR51E1, RAD21, USP22, THBS4, TMEM230, DNM1, SPHK1, ZEB2, DLGAP4, COXFA4, BNC2, NREP, NPR1, DDX21, STT3A, RGS10, PID1, SHMT2, TINAGL1, PRG4, GABARAP, MT1E, MAP7D3, RGS16, PABPC1, PDE4D, ZNF331, PIP4P2, ARPC5L, PHLDA1, MAP3K8, GPX8, PFKP, GNAI3, PICALM, SYNE2, DDIT3, CDC42SE1, METTL26, RNASEK, DDAH2, PTEN, NUCKS1, EIF5A, IGFBP6, UBE2E1, PIN1, GYPC, CCND1, ARPP19, EIF4B, WASHC3, TCF4, ANAPC11, GOLGA4, EIF4A2, PDLIM5, PRRX1, TJP1, IRF9, ETHE1, BAG2, GLIS3, BCAS3, PODN, TPGS2, NDUFB8, PLA2G2A, GLG1, B2M, TRAPPC1, CYBRD1, CRIM1, TMEM208, CAST, AEBP1, RGS2, CFL1, NANS, ELL2, CSRNP1, GABARAPL1, C1S, RTN3, ANG, POLR2L, PARM1, KDELR3, ZFP36L1, SLC37A3, PLAT, TMED10, NASP, BTG1, ZEB1, LUM, GLT8D2, DNAJA2, MLF1, FKBP7, TRIO, NR2F2, ARHGEF7, CFD, AKAP12, GOLM1, KIF5B, KPNA2, SPTBN1, FNDC3B, RHOC, RBPMS, MAFF, HIGD1B, LMOD1, REEP3, LDHB, COBLL1, FST, PSMC3, BRD2, PDGFRB, HTRA1, PPIC, RASAL2, COX4I1, MYL9, S100A11, TYMP, ELOVL5, MAP3K20, CCN2, MAP1B, PUF60, S100A6, TSPAN3, KANK2, GPX7, TNFAIP6, CDV3, OSBPL1A, DERA, SEC31A, PRKG1, RND3, CALM1, CCT6A, ACIN1, STAT1, TSC22D1, PSME1, MYH9, APBB2, RAC1, SQSTM1, POR, SND1, GALNT10, LIMA1, CNN2, RBM8A, PTGDS, SLPI, DNAJA1, COL6A2, SLC25A5, PSMF1, PLAC9, LARP6, RALA, BTG2, VIT, PGD, A2M, SARAF, SVEP1, INHBA, NDUFS2, TGFB3, GNG10, SEC24D, ACKR3, GOLGB1, ADH1C, SYNGR2, LGR4, AP2S1, CUX1, PAMR1, TXNL1, RNASET2, CAV1, SPARC, CYP2E1, CCDC107, SUMO3, ANAPC15, EFEMP2, SFRP1, CLDN11, DPYSL3, ZNF580, TMEM263, SERPINH1, GRK5, PTPRK, HOXB2, SUPT5H, BGN, ARHGAP17, VAMP2, ID2, OSTF1, UGCG, PBXIP1, SLC9D1, HCFC1R1, GLRX, SEC61A1, SWAP70, ADM, GLIPR1, FOS, H3-3B, HAS1, RABAC1, ACTN1, VDAC2, LOX, HIP1, NDUFV1, OSR2, SMURF2, HMOX2, NME4, ATRX, MRPS6, SERPINI1, MAP4K4, PON2, EPN2, FOSL2, TESC, SNRK, PIK3R1, COX7B, PINK1, ENPEP, ZBTB16, RB1CC1, MMP14, FILIP1, LDHA, FADS3, ACO2, SULF1, DCBLD2, MOCS1, LGALS3BP, TUBB2A, COL15A1, NRGN, CRYAB, PRELP, KIFAP3, DTX3, PDIA3, ATP5PB, FKBP4, HSPB1, PDZRN3, TGIF1, RASL11A, ANTXR1, TIMM13, PPP2R2A, CFH, IQGAP1, RFXANK, OLA1, FCGRT, GSTK1, ARCN1, DYNC1H1, HIF1A, IRF1, RTL8C, ARHGEF17, TCEAL9, NRIP2, GPX4, GLIPR2, ATP5F1D, CTSC, PHGDH, ACSL3, C1orf54, ASPH, HSPA12B, GUCY1A2, CYTH3, CHCHD10, CTSH, CRIP1, CPM, COL18A1, ADI1, KCNMB1, SMTN, COX5B, AOX1, ARHGEF25, RAN, EMP3, RBPMS2, UACA, TRAPPC11, RTRAF, PTN, GSTM5, NBL1, BMERB1, RNF213, ITGA5, CD74, LMCD1, ARPC3, ARPC2, FAM180B, MICOS10, RNPEP, DSTN, WSB1, PNRC1, SYDE1, COPA, CRIP2, TXN, UBA2, ECH1, SSPN, SEPTIN4, DYNLRB1, PHB2, PEBP1, EMC10, HEY2, ITGBL1, RAP1A, ICAM1, PPP1R10, PMEPA1, TRIOBP, NDUFB2, MED13L, ASH1L, LBH, SRSF5, PRDX3, DBN1, JPT1, TMEM167A, PROCR, GDF10, ANXA4, MYLIP, UQCRB, FMO2, IGF1, ARPC5, BCL6, LRRN4CL, YPEL5, NFIA, CYC1, COMMD7, ADAMTS5, UCHL1, SOCS3, ADH1B, HSPA8, TSPYL2, PCYOX1, CISD1, MXRA5, HNRNPA2B1, ALDOA, PLAU, SAT1, RSRC1, ATF3, ABI3BP, BCAP29, C1QTNF2, CLIP1, MARCKSL1, COPG1, DST, DNMT1, SPSB1, TTC3, FAT1, LURAP1L, RALY, LHFPL6, HNRNPA0, WDR11, GUCY1B1, MCFD2, P4HB, MGST1, CCT5, PAG1, ITM2B, TNFAIP2, JUND, KLF3, CAMK2D, CKS1B, GJD3, VKORC1, RASL12, HSPB6, AKR1B10, SDCBP, ILK, YWHAB, GJA4, SMIM10, PSMD4, LTBP1, CDH11, JMJD6, DAPK3, KTN1, MRPL33, THBD, TCEAL7, PSMD1, COX20, CD44, RERG, FBXW5, DMPK, DBI, FHL1, PHLDB2, SERP1, GTF2B, PIK3IP1, MMP11, UQCRH, TPM2, EIF4A1, TEAD2, RCAN2, APOLD1, COX5A, PDIA6, G0S2, PPA2, APEX1, TCF12, CPE, ACAA2, STK17A, TRAPPC5, INAFM1, FAM177A1, FSCN1, ABI1, YIF1A, SH3BGRL3, EIF4EBP1, FOXO1, PNMA1, RAMP2, SNCG, MYOC, MRPL41, HSD17B11, ENPP1, SH3PXD2A, CYCS, SLC66A3, SEMA3B, ADAR, TWIST2, PIM1, OSBPL9, C18orf32, PSME2, IFNGR1, GADD45B, PNISR, COL5A2, SCPEP1, SLC44A2, TAX1BP1, STK38L, TRIL, GPRC5A, CDC37, MGP, LSP1, VCAN, HNRNPM, AIG1, ACTR3, VCL, SPECC1, ARL6IP5, BCAM, FXYD5, PSD3, DARS1, SERPINB6, MYL12A, IFNAR1, LEPROT, ITGB1, SELENOS, NDFIP2, ATP6V1D, CHD1, CLK1, FXYD6, PDE5A, NDUFA5, TAGLN, TMEM205, H2AZ1, CDO1, GFPT2, BHLHE40, IL32, SPRY2, BSG, CCNG2, TOMM7, GALNT16, HMGB1, GPC6, AGTR1, STAT3, CSNK2B, FGFR1, TUBA1C, TRPV2, EPS8, BMP4, MCL1, MID1IP1, KRAS, INPP4B, FTL, SETD5, PRCP, NUDT4, BCAS2, TRPS1, LTBP2, MPRIP, BIN1, LAMA2, MT1X, HMCN1, SLCO3A1, NR4A1, GUCY1A1, UCHL3, UBE2V1, TMBIM1, NDUFB9, MGAT1, THBS1, GSTM4, PIGT, ACOT13, RNF13, CLEC2B, NDFIP1, KLF2, GAS7, ACVRL1, ROBO1, DIO2, KIAA0040, EIF5, LY6E, GPRC5C, UGP2, PDPN, BASP1, CLIC1, GLT8D1, UAP1, TMSB10, CSDC2, NNMT, SCCPDH, MACF1, HEYL, MT1M, ATP5F1C, RSRP1, PACSIN2, FGL2, TSPAN9, SLC29A1, HIGD1A, CAVIN3, CDC42EP4, MIDN, NDUFA12, MATN2, ACTG1, S100A16, PGRMC1, UGDH, ECHDC2, IKBIP, SRPX2, HSPE1, DPP4, AP2M1, SLC39A7, TES, PA2G4, CTSK, ARRDC3, SNX21, YWHAQ, IFITM2, GGT5, TPPP3, ALKBH7, CASQ2, POLD4, NTN4, EPHX1
